Gene lists read by software from the paper's tables and supplementary files (Rummagene). Names were converted to human gene symbols, whatever the organism studied; row order is not kept.

Genes (13): NRG3, SPDYA, METTL8, ARHGAP5, FBN2, PDE4D, ACTN1, LRRTM3, PAPPA, VTI1A, MCM3AP, ZFAND3, NFIB
Column: 41525_2024_Article_443.nxml-Table_2-Nearest_Gene_s

Paper: PMC11538333
